Paper: PMC7478333
Source: Rummagene, which extracts columns of genes from supplementary tables. Genes are given as human symbols even where the study used another organism, and not in the table's order.

Column: fgene-11-00936.nxml--Genes
Caption: bp deletions, one is a 1 bp duplication, and three are 1 bp substitutions (**Table 3**)  Novel variants discovered by sequencingGSK3BNRG1PIP4K2ABDNFHTR2C
Genes (6): BDNF, GSK3B, HTR2C, NGF, NRG1, PIP4K2A

Column: fgene-11-00936.nxml--Gene
Caption: bp deletions, one is a 1 bp duplication, and three are 1 bp substitutions (**Table 3**)  Novel variants discovered by sequencingGSK3BNRG1PIP4K2ABDNFHTR2C
Genes (5): BDNF, GSK3B, HTR2C, NRG1, PIP4K2A
